Gene lists read by software from the paper's tables and supplementary files (Rummagene). Names were converted to human gene symbols, whatever the organism studied; row order is not kept.

Genes (8): NCOA4, ACSL4, MUC1, PTGS2, GPX4, USP13, TFRC, CCND2
Column: 12915_2025_Article_2268.nxml-Table_4-Regulator

Genes (8): TBX5, SRSF1, PTBP1, FOXO1, BACH2, YTHDC1, PUM2, UPF1
Column: 12915_2025_Article_2268.nxml-Table_4-Target_1

Genes (9): GPX4, CBX7, PRDX6, GLS2, GABPB1, ANGPTL4, HMOX1, ASCL4, ACSL4
Column: 12915_2025_Article_2268.nxml-Table_4-Regulator_1

Paper: PMC12143037
